Paper: PMC6445695
Source: Rummagene, which extracts columns of genes from supplementary tables. Genes are given as human symbols even where the study used another organism, and not in the table's order.

Column: v1.xml-TABLE_2-Gene_Targets
Genes (8): BHLHE41, DOLK, HBP1, HTATIP2, MAPK14, NES, TIAL1, WNT3

Column: v1.xml-TABLE_3-Gene
Genes (58): ADCY8, ADK, ADRB2, ARG1, ATG2A, ATP2B1, BIK, BRD4, CACNA1B, CACNB3, CASR, CD63, CDK11B, CFD, CHRND, CLDN2, CLK3, EIF2S3, EIF4A1, EME2, F10, FUBP1, GABRG3, GCGR, GFPT2, GHRL, GPD2, HMGB2, HSPD1, IL2RG, IREB2, KEAP1, KIF11, KREMEN1, LSP1, NEDD8, NES, NNAT, NOB1, NOX1, NRG1, OASL, OGG1, PDE6H, PLLP, PSMB4, PSMC6, PSMD7, RELN, SARNP, SCN7A, SHC3, SUOX, TAC4, TTF1, VARS1, WNT8A, YARS1

Column: v1.xml-Table_4-Gene
Genes (30): CLK3, EIF2B5, EIF2S2, EIF2S3, EIF3A, EIF4A1, FCF1, KARS1, NARS2, NOB1, RPL10, RPL12, RPL13A, RPL14, RPL21, RPL23, RPL3, RPL32, RPL37A, RPL4, RPL6, RPL7, RPL8, RPS14, RPS20, RPS26, RPS4X, TSFM, VARS1, YARS1
